Gene lists read by software from the paper's tables and supplementary files (Rummagene). Names were converted to human gene symbols, whatever the organism studied; row order is not kept.

Genes (23): ZDHHC1, ZDHHC11, ZDHHC12, ZDHHC13, ZDHHC14, ZDHHC15, ZDHHC16, ZDHHC17, ZDHHC18, ZDHHC19, ZDHHC2, ZDHHC20, ZDHHC21, ZDHHC22, ZDHHC23, ZDHHC24, ZDHHC3, ZDHHC4, ZDHHC5, ZDHHC6, ZDHHC7, ZDHHC8, ZDHHC9
Column: mmc1.xlsx-Table_S1-Table_S1_Characteristic_of_enzymes_for_catalyzing_palmitoylation_ZDHHC_protein_family

Genes (5): ABHD17A, ABHD17B, ABHD17C, PPT1, PPT2
Column: mmc1.xlsx-Table_S2-Table_S2_Enzymes_responsible_for_catalyzing_de-palmitoylation

Genes (120): ABCA1, AGK, AK2, AKAP5, AKT1, APP, ASAP2, ATG16L1, CANX, CASP6, CCN3, CCR5, CD151, CD274, CD36, CD4, CD80, CD86, CD9, CFTR, CKAP4, CLDN3, CLOCK, DLG2, DLG4, DNAJC5, DRD2, DSG2, EGFR, EZH2, FASN, FXYD1, GAD2, GFAP, GRIN2A, GRIN2B, GSDMD, GSDME, HK1, HRAS, IFITM3, IFNGR1, IGF2BP1, IGF2R, JAM3, LAT, M6PR, MAPK10, MAVS, MBLAC2, MC1R, MDH2, MTDH, MYD88, NCDN, NDEL1, NLRP3, NMNAT2, NRAS, ORAI1, PCSK7, PCSK9, PECAM1, PHF2, PICK1, PKM, PNPLA2, RGS10, RGS7BP, RHOQ, RIPK1, S1PR1, SCAP, SCRIB, SETD2, SLC2A1, SLC2A4, SLC6A3, SLC7A11, SMAD3, SMAD7, SNAP25, SORT1, SSTR5, STAT3, STING1, SYT1, TFRC, TLR2, TLR9, TP53, TRPV2, ULK1, VAMP7, VMP1, WWC1, XBP1, YTHDF3, ZDHHC1, ZDHHC11, ZDHHC12, ZDHHC13, ZDHHC14, ZDHHC15, ZDHHC16, ZDHHC17, ZDHHC18, ZDHHC19, ZDHHC2, ZDHHC20, ZDHHC21, ZDHHC22, ZDHHC23, ZDHHC3, ZDHHC4, ZDHHC5, ZDHHC6, ZDHHC7, ZDHHC8, ZDHHC9
Column: mmc1.xlsx-Table_S3-Table_S3_ZDHHCs_and_their_corresponding_palmitoylation_proteins

Paper: PMC12347385
